Paper: PMC5797835
Gene lists read by software from the paper's tables and supplementary files (Rummagene). Names were converted to human gene symbols, whatever the organism studied; row order is not kept.

Column: nihms908080.nxml--Gene
Caption: (LR) detected 5 significant associations. In comparison, the CMS approach identifies 10 associated SNPs (**Table 1**)  Identified signals from the association test between 79 metabolites and 668 candidate SNPsPHGDHnear CPS1, LANCL16.4×10−104.8×10−93.1×10−9GCKRGCSLC16A99.4×10−13GLS2SLC7A6
Genes (6): GC, GCKR, SLC7A6, SLC16A9, GLS2, PHGDH
